Paper: PMC1502129
Gene lists read by software from the paper's tables and supplementary files (Rummagene). Names were converted to human gene symbols, whatever the organism studied; row order is not kept.

Column: 1742-4682-3-19.nxml--Gene_Symbol
Caption: When comparing normal cerebellum and medulloblastomas samples using Hu et al's method, we inferred **3**  Overlapping of the predicted gene from our method and Hu's method for the comparison of normal cerebellum and medulloblastoma samplesGNAI2RPS9SERPINF1TRB2CKAP4ALCAMMCM7
Genes (6): CKAP4, RPS9, ALCAM, MCM7, SERPINF1, GNAI2

Column: 1742-4682-3-19-S1.xls-myfile-Unnamed_7
Caption: Additional File 1Alternative spliced pseudo-exons selected by our method: Comparison of normal cerebellum with medulloblastomas. Complete results for the 811 pseudo-exons predicted to be alternatively spliced between normal cerebellum and medulloblastomas  Click here for file
Genes (478): DUSP8, CCKBR, PRKCSH, GABRA1, ST6GALNAC2, BAGE, BDH1, MOBP, DGKD, ALDH1A1, NARS1, ALOX12, LHX2, SFSWAP, FMO2, RFC4, AMPD3, HMOX2, RAB35, PTK7, MLEC, FGFR1, TGFB2, TRIO, NDRG1, CDC25C, STX3, MTIF2, TBXA2R, ZNF84, PLA2G5, SI, LPIN1, MAP3K4, KRT31, TACSTD2, DNM1, BMPR1B, RBBP6, ANPEP, TMPO, EEF1A1, EIF4A2, PAX3, CDSN, MCM4, DNASE1L1, INSM1, CALB2, GUCA2A, PLIN2, TCF3, HMGN1, EXOSC10, COX6A2, FKBP1B, NSG1, COL1A2, DAZL, CXCL2, RIPOR2, SYT11, CYP4A11, MLC1, LSP1, ALDOC, FOXK2, CHGA, SMARCA4, STAT3, CSTF1, CLIP1, PROX1, COL4A2, CDS1, HSPG2, CGRRF1, RASSF2, DOC2A, EPHA2, PRKCD, ATP6V0C, ZNF638, DPP6, UPP1, CXCR4, RND2, TMEM97, SMAD5, CKS1B, BYSL, FEZ1, MX1, NR0B1, CLCNKB, CDH18, GNRH1, FGFR3, ARL3, RARG, SH3BGR, CRYAB, INHBB, UFM1, GRK6, FGFR2, ESD, GSTP1, PTPRR, IGF2, POLD1, INPP5A, STK3, CKS2, MMP1, POLR3D, GNAZ, PRKACA, FGR, PCSK6, LAMB1, ACYP2, LAMC1, MAG, PTPRS, FAM168A, SLC4A2, ARHGDIG, CRYM, TPBG, CLCN3, ITK, RND3, TGFBI, FURIN, KLRD1, BTG3, TMED10, DDO, LUM, YBX3, PKD1, SLC23A2, CR1, ETV3, ICA1, SLC1A3, COX7A1, CD59, PTPN9, TRIP10, MAP2K5, SEC23A, CRP, CYP19A1, SLC12A5, ZP2, XK, CAMK2D, PAK1, MYO7A, AMY2B, APLP2, ABCC1, SOD3, PSG6, ITPKA, GSTO1, CYP1A1, SLC9A6, PTGER3, SLC26A2, HP, EMC2, MEF2B, EIF3E, PCP4, FUCA1, CXCR2, GRM3, ABLIM1, U2AF2, P2RX5, MAZ, JADE2, FBL, S100B, HPS1, SNAP25, PCDH1, MBP, TAF15, ELMO1, CHERP, TRPC3, RIN1, RPS9, SMPDL3B, KCNK1, NAP1L3, INPP1, TNK2, GRM4, CBLN1, DNAH8, RBMX, MYC, SIRPA, GAD1, RDH5, ITGB1, AMELY, FKBP4, ADD1, CCL21, CCND2, SLC9A1, DAPK1, COL3A1, H1-0, COL6A3, COL6A2, SUZ12, AUH, SNRPN, LEFTY2, CXCL8, SLC7A1, APOBEC1, TIMP4, P2RX4, RPA1, FDXR, PTK2B, SP2, DBN1, STXBP1, MCM6, EML1, TNFRSF9, EDN2, PTGDS, OPCML, S100A13, PLP1, HNRNPA1, PPP3CA, NRAS, HOXA1, TAGLN2, PRRT1, KPNA3, PABPC1, KIT, FN1, ADRA2B, KIAA0513, HLA-DMB, RPL7A, NR2F2, SSR4, POLB, PRUNE2, FOXM1, PARG, GABRA6, FUT1, EYA1, PRIM2, ERCC4, UBE2C, SLC1A6, COL13A1, SIRPB1, DDX6, NEK2, DAO, PLPP3, CX3CL1, IGFBP2, COL1A1, ITPR1, SFTPB, PTMA, MAPRE1, TIAM1, OSM, LMNB2, CELF1, B4GALT1, CCN1, FEZ2, ST13, DPEP1, MFAP2, ANGPT1, EPOR, APBB1, CLU, TJP2, TYRO3, MYD88, HCAR3, CSDC2, P2RX7, DCC, CA8, CCNB1, MGLL, GPR162, BTN2A1, PDGFB, MAPK10, PIK3CD, RGS7, MGP, VDAC1, ZNF37A, PPOX, SNRPF, PARP1, ACTR1A, ACSL1, RAD9A, CASP8, PRKX, KCNJ12, TMOD1, ARNT, GSTM5, PON2, HLTF, TCN1, SERPINI1, GHRHR, CHRM5, GRIN1, CRHR1, PAPOLA, MCM3, PRKACB, KCTD2, AMPD1, KDM5A, SLC7A5, GNAI2, PCNA, KCNAB1, TSPAN7, PRKAR1B, MPP1, RIDA, TYMS, DPYSL3, RPL6, PIK3R1, UBTF, PLXNA3, AMPD2, MAP3K5, PTPA, GRIK2, MCM7, ZER1, NCOR2, OMG, SNRPD3, IPO5, MAP4K1, KCNJ4, ITGB3, INPP5J, RBP1, CYBA, ASPA, EEF2, TLE3, RCAN2, KLK6, CRIPTO, TOP1, HSD17B10, ADCY2, LAGE3, CDC27, CKAP4, N4BP2L1, COX7A2, SCARB2, GRK5, AGAP2, RALBP1, GCK, NTRK2, GNB2, GNG4, NPAT, MAL, ATF7, TPM3, CLPS, SMPD1, PHYHIP, SLC12A4, PROS1, PLA2G4A, KRT76, BCL6, ATXN1, EEF1G, BAG6, PEX13, AGT, LCAT, FGF7, GBP2, KPNA2, EGFR, SRF, TF, CAPG, HIVEP2, PC, PEG3, EIF3I, CNTNAP1, CEBPG, MKNK1, TFDP2, PDK2, ACVR2B, CHN1, HLA-DQB2, CTRL, RASSF7, TNF, LRRC17, ARSB, ABCB5, DYRK2, NR4A3, ELF1, SMC1A, ALCAM, GDF1, OCRL, IGHMBP2, CPN2, ABCB10, FXYD3, CENPA, DMD, CLDN10, SKIC2, ANXA1, KIF5A, ZBTB33, KLF9, FAH, BPTF, NHLH1, CDK17, TMED2, QDPR, TNIP1, CDKN2D, MAT2A, KIF11, RRM2, TOP2A, CYP2A7, ITPKB, ITSN2, ADAM8, AQP4, PF4, GNLY, PRSS3
